Paper: PMC10352595 (part 2 of 8)
Gene lists read by software from the paper's tables and supplementary files (Rummagene). Names were converted to human gene symbols, whatever the organism studied; row order is not kept.

Column: CTM2-13-e1310-s003.xlsx-Testis-gene_1
Caption: Supporting Information  Click here for additional data file
Genes (982): ACSL4 CALCRL ATP1B3 S1PR1 DCDC2 POU2F2 RAMP1 B3GALT2 KCNV2 S100P GMNN PODXL ENG CYP11A1 PCDH1 RPS15A CFAP126 JUP FCGR1A GJA4 TRIM50 ENTPD6 ST6GAL1 DAB2 PPM1N VAMP8 SLC16A3 EPHX1 RHOU B2M HMGB2 HS3ST1 MXD3 NXF3 AURKB TIMP3 LSP1 ZBTB1 CORO2A MMRN2 FRY SERPINI1 ESR2 SDC4 PLA1A LHX1 RPL37A AIF1 PANX2 AHNAK SPP1 PLAU BUB1 HMGB3 RRM2 CDH5 PROCR GBP2 CIMAP1B PDZK1IP1 CAVIN1 CLDN11 FAM47E ITPR1 HLA-E CCNA2 NFKBIZ TOM1L1 HMGCS1 PRNP EEF1A1 PLIN2 CFAP90 ITGB2 HNRNPA1 GPAA1 RPS18 CLDN3 MPEG1 GNG11 CRIP2 GZMA RIMS4 HCLS1 RALGDS H3-3B AGR3 NODAL KIF21A SOX18 DLK1 ESAM RSPO3 EVI2A INHA NNAT RPS3A S100A6 TYMS RASGRP3 KRT19 XAF1 CD74 RPL34 CAPSL SMOC1 POSTN TIMELESS MKNK1 CILP ECM1 GPC3 SELL ARL15 EGFL7 DPPA2 LY6H PLAT FBLN2 H1-2 S100A8 CD163L1 IRF8 MS4A3 FABP3 MSLN ARL6IP1 CFH MT-ND2 STC1 ASPM EBP CST3 S100B SNRPG STAB1 HOXB7 SELE UBE2S CD36 AQP1 RPS23 TPX2 MFSD2A CSF1R IL33 FAM171A1 CSTA RGS1 PIP5K1B IL4I1 SPIRE1 TAF3 CD200R1 FCN1 CCL5 RNASET2 IDI1 SCGB3A2 SOD2 MEDAG MSR1 IRS1 MT-CO2 CPXM1 MMP7 MROH8 PPIF ATP2B4 RPS16 TM4SF18 ABRACL TMSB4X ALAS1 CFAP276 MCM10 SOX9 TRIM56 AQP2 TSPAN12 PLK4 MAOB DSP HMMR TPPP3 GLA TSPO NUF2 INKA1 BASP1 SAMD13 APOOL SUSD1 RPL37 TMEM100 MMP15 PCDH12 GSDME TUBA4A ACTA2 SOX7 PHF24 CMTR1 HLA-DRB1 LAT2 SLCO2B1 CD7 PSMD11 IGFBP7 TGFBI FAM81B AHSP COL2A1 STAR PIK3AP1 INPP5D SCUBE1 KIF20A POU3F3 TAGLN GGT5 HBA1 GIMAP7 SNTN PECAM1 MSMO1 RPS27 TJP1 TPM2 TREM2 HLA-DQA2 SLC40A1 CALB2 PCLAF HLTF COL3A1 RPL30 GPIHBP1 RTL9 RIIAD1 MBNL3 CAV1 SHROOM3 RPL13 OARD1 PIERCE2 TRMT2B TENT5C SH3BGRL3 TUBB4B RBP7 PLCB2 RPS6KA2 PGF SMC4 GAS7 ST6GALNAC1 HMGCS2 APOE SPON2 ZNF337 GNG7 SYTL4 CCL3L3 DAPK3 DHCR24 CPVL HMGN5 ERICH2 EMP1 CELF2 TM7SF2 FOS G6PD HCK TTYH1 CHGB FYB1 NOL9 PIK3R3 HLA-DRB5 ZFP42 KIAA1210 CKB CD14 PTPRC BRI3BP SLC18A2 ORC6 TPT1 IGFBP3 TEKT1 ANXA3 NFKBIA TROAP CEBPA ARHGEF39 KIF22 INHBA MBOAT7 ABHD3 F13A1 ATP23 CFAP52 SMIM24 C6orf141 BATF3 HRH2 COL15A1 PDE5A FAM162B IL1B HSD17B6 FSTL3 OLFML3 LEFTY1 NKG7 ATP1A2 KRT8 RPS14 TAGAP PRPS2 CCL4 NFKBIB SFRP2 JAML TMEM123 MMD PLP1 ROBO4 DEPDC7 KLRB1 EPCAM PPP1R3D ANLN BCL2A1 KLK11 IFI27 KPNA2 GRB2 CYB5A ADIRF COL8A2 CDH16 ACKR3 REEP6 CD24 B4GALNT4 ETV4 DHRS9 CENPW VCAM1 TMX4 GPR37 RPL23A RAMP3 CTSV KRTCAP3 RAC2 CORO1A APOD FANCD2 PLAUR TSPAN4 CXCL2 C1orf54 IGFBP6 DAZL MIMS2 RIMS3 PCP4 SCRG1 CYB5R4 CFAP144 BCL6B LTBP2 TYROBP ANGPT2 PLVAP MGARP CD163 TMSB10 IER3 PPP1R14B CTSZ TRPC5OS ASPNAT DOP1B PIMREG PI15 UPK3B ITGA9 DEPDC1 PYGL LGALSL APLNR FTL CCL4L2 GJA1 SLC7A5 ATP1B1 ZHX3 PRND HSPG2 CTSS KIAA1671 NANOG CTSB TTL PSME4 RPL7 HLA-DPB1 SDE2 GATA6 PRKDC TNNI3 RPL27A S100A9 TCIM MICAL2 LYPD1 CLEC10A COL1A2 IGSF6 CREM MT-ND3 NDUFAB1 MYLK RPLP1 SFRP1 CD9 FOLR2 NME5 HBG2 TCL1A HTRA1 POU5F1 CDH2 ADRA2A CDKN1A SAMHD1 SPARC G0S2 IRF5 TTK SPAG6 GAS2L3 ABCC6 DPYSL3 DSC3 OLFM1 TK1 CIMAP3 FDPS MAMLD1 MAP3K7CL REEP1 SNCG FBRSL1 GMFG PDGFC SERPINA1 KIF12 BBS2 KIF9 EMCN MT-ATP6 PSTPIP1 FRZB SPAG11B A2M PAGE4 DDX25 CCNB1 DIRAS3 UTF1 GSTA2 CLU IFI16 NKX3-1 ABCA2 GIPC2 RPL21 STOML3 RAMP2 CENPF HSPA6 HLA-DQB1 CCN2 GPRC5B RPL32 RABIF BRICD5 STK24 C21orf58 MPC2 CHPF SLC16A9 H2AZ1 SLC16A4 UCP2 CLEC4M BIN2 CXCL14 MMRN1 CCDC146 TACC3 UBE2F IPO11 LIMD2 ECSCR CYP17A1 SPOCK2 CLEC4A RRP12 RARRES1 LRRFIP1 CFAP210 GYPB KDR LAPTM5 RGS16 RGCC PTPN4 EVI2B FPR1 S100A4 WFDC1 TIE1 LRRC32 CD52 TRIML2 C1QC WIPF3 ARPC1B SAT1 MRAS LAMB3 ARL8B BOD1 RPL11 EDN1 SGO1 ELN ELOVL3 APOC1 SCARA5 SPARCL1 NPY2R RPS13 LPAR6 PLEK ERG THY1 HLA-DMA HHIP HSPB6 TAC3 ADGRG1 GPKOW FN1 NAGPA RGS5 DPPA3 STXBP3 TUBA1C IFITM1 SBSPON PLBD1 TAB3 EYA2 GPX1 FTH1 ERLN LHX9 DYNLRB2 NUDT4 PFN1 CKS2 SELPLG IGFBP2 RAN MYO6 ID2 CSRP2 GLRX RPL23 NCAM1 FSTL1 AOC3 SULT1A1 DIPK2B ILDR2 EGR4 CD53 KCNS3 PTGES EGR3 HLA-DRA KIF15 NUSAP1 FOXC1 RETN CCNB2 KHDC3L ARHGDIB ANXA2 MAD2L1 FCGR2A NTNG2 DHCR7 CSF3R FOXO4 DYNLT2B CXCL8 TXN CYTIP TP53I11 LST1 GIMAP4 AMIGO2 CD48 CNN1 LUZP4 MGAM SULF1 SLCO2A1 ACAT2 MT1F CFAP95 HSD17B3 ESM1 ALOX5AP CLEC7A PRCP ZC2HC1C MED25 FATE1 ASTN1 ZNF175 ADGRL4 MCAM DEPDC1B RMND1 FCGR3A KRT18 COTL1 ERP29 LCP1 RPS19 DUSP1 GATM KCNA5 TMEM229B CDH1 PROK1 LDLR CAPS SRGN PROSER1 RPS27A TENM4 TMEM176B PLTP CLDN2 INHBB CD69 MGST1 LARP1 HLA-F SERPINA5 RGL4 CLDN10 KNL1 CX3CR1 JAG1 FBLN5 FDX1 DLGAP5 PABIR3 SULT1E1 MT-CO1 CENPK POLE ADAM12 COL1A1 CST7 IGFBP5 INSL3 CIMIP1 MRC1 FANCI CTSH HELLS RGS10 GRAMD1B FGL2 C1QB HLA-DPA1 HIGD1B PLAC8 LGALS9 GSTA1 TSTD1 DPPA5 MT-CO3 LYST RASD1 S100A16 MT-CYB SELENOM RPL9 ATAD2 PKP4 HOXD1 HMGA1 PRDM1 SLC37A4 TNFSF13B JRK DGCR8 LCN8 SCD CCL2 NPY IFT25 MECOM RPS29 RHOBTB2 QRFPR TACSTD2 EHD4 SCGB2A1 CCDC137 KIF11 RPL35A PLK1 SEMA7A FOXM1 ID1 ADGRG2 HOATZ PTPRE SKA3 PRSS23 RFLNB RPS15 HCST NPR3 C3 CPM VSIG4 AMH CEP55 CITED1 FCER1G HLA-DQA1 MT-ND4 HUS1 PCSK1N RNASE2 PGRMC1 CLDN5 CDK1 CENPA ERBB3 SMCHD1 CTHRC1 SPRR2F HTR2B PTAFR MAP7D2 PLXNC1 RSPH1 SOX17 MYH11 MOV10 HEMK1 TGFBR2 HPGDS GPM6A LUM NRCAM DRC3 CD34 EMX2 AFAP1L1 UBE2T FCER1A RPLP2 RPL10 ACTG2 TGM2 COXFA4L2 EPOR DRC2 ACSM3 GPC1 DOCK4 PLPP3 ERMP1 CFAP300 CAPN6 GINS1 TMEM132C COL6A3 TTF2 TGFBR1 GREB1 CKS1B TCF21 MATN2 CTBP2 MPO LY96 LTBP4 ELK3 NAPSA CYBB HMGCR SCARB1 CKLF ADGRV1 PGK1 PTGDS NPNT COLEC11 MT-ND1 HBA2 S1PR3 TSACC PDPN LAIR1 HLA-B HBEGF BIRC5 SACK1D C7 SMPDL3B MTSS1 KIF14 TSPAN18 KLHL5 LYVE1 RACGAP1 RPS11 CLDN4 CKAP2 NEK6 SLC66A3 DEPP1 RUVBL1 ACYP1 RPS8 FRS2 ADAP2 FAM111A ARMC3 TM4SF1 S100A12 HBB ENKUR CCM2L SPINK2 PYY VEGFC NMU MGLL VWF CCNE2 MORN5 SPAG11A MYCT1 MMP28 ABHD12 ALPL TFF3 FUT9 EDNRA ETS2 ITM2A SPA17 RPL31 HLA-C RPS25 RCBTB1 FRMPD1 KIF13B DPEP1 MT1E H2AX RPL39 DPPA4 NET1 LGALS2 ADGRF5 CNRIP1 SHE MND1 SETD5 NUDT11 SCRIB CAV2 DLC1 GPR183 TNFSF10 TMEM37 CXCR4 RPL36 RPS6KC1 NTS TYMP MT3 PCDH17 MGP PLXNA2 CLDN7 CD1C GPR34 NIBAN2 SEC63 TMEM106A ST8SIA4 RPLP0 ASPN ROPN1L GAGE2A S100A11 PSTPIP2 IL1RN LOXL2 PTN TOP2A NR4A2 MT2A UBE2C TPM1 RPL5 ITLN1 DCAF13 AAMDC PPHLN1 MS4A4A CYTH4 TEK RPL15 RBP1 TNFAIP8 CENPH LNX2 ADM TCEAL6 TGFB1I1 FAM216B PTRH1 MCM2 SPRY1 KLF2 S100A13 ZNF536 SOX15 CD93 BEX5 ARID3B RPS3 HMGN2 CXCL3 RPS6 ID3 LMNB1 ALAS2 ZWINT PKDCC RPL13A VEGFA IGSF3 CD83 CFLAR TRIM47 OLFML2B ACKR1 PTTG1

Column: CTM2-13-e1310-s003.xlsx-Muscle-gene_1
Caption: Supporting Information  Click here for additional data file
Genes (1351): CD79B SERPINE2 ANLN NNAT LXN PLA2G7 MAPK9 SLC25A39 TLR6 CCNB2 RHOF GSN LIMD2 IGF1 BASP1 SOX7 TNFAIP3 TPM2 FCRLA CCNA2 TRPV2 TFEC F13A1 GATA1 TBXAS1 SMOX LEFTY2 CAVIN2 MAD2L1 CREM EMCN RPLP2 CYTIP COX4I2 C1QA KIF22 POSTN PDGFB TMEM233 HIGD1B CD14 NETO2 COMP IGFBP7 CHST1 SHE LPCAT1 DOP1B THBS4 HK2 TCIM NRP1 STAB1 TREM1 SELE MLPH ACTC1 ORM1 ADH1B C1orf162 JPT1 ZFAND2A ZNF331 TMCC2 KNSTRN ACTN2 LYPD1 PLIN2 PRCP SLN RPS15A CENPF CSRP1 KLC4 OSCAR MRC2 SOSTDC1 ANGPT2 TOX2 HDC BPI TUBB4B DEFA3 AFF1 HLA-DRA KLRD1 CSF3R NUAK1 SOX17 AQP9 HLA-F CD55 JUNB RPS3 SOX4 FOS HECTD4 COL1A1 CD177 UACA SAT1 HBM CCNB1 HBD DIPK1C OASL NKG7 LGALS3 FZD7 SLA MBP CNTN1 SLC45A3 DAB2 CYCS OTUD1 PDGFRL ROR1 EGFL6 HIP1R CD93 FOXC1 RPS27A AKNA BGN CTSB RNASE6 USP32 CDCA7 HACD1 TGM2 FCGR3A CLIC5 ITM2A JUN IL1B CHI3L1 H4C3 FHL1 BTBD6 RPL19 HLA-DOB SVEP1 CXCL3 FIBIN ZNF516 CSGALNACT1 BORA FXYD5 FCN1 JCHAIN LILRB5 PDZD2 SPARC CXCL1 RPL41 ISG15 DTX1 APOBEC3C EPHB1 MT-ND1 RB1 AOC3 SLC40A1 PSD APOL1 SHOX2 KCND3 DUSP4 LILRB2 IL33 EVI2B IL18RAP ADGRG1 IGLL5 DUSP1 HES6 ACE CLSPN CD48 FAM20A GATA2 LCP1 RPS6 TNF GZMB PIK3R6 STOM PSRC1 RPL13A OLFML3 EGLN1 MPEG1 WARS1 PRF1 WDFY4 SLC16A10 TPSB2 CLEC7A GPR35 HOXB2 RPL6 ANXA3 MRLN CLEC11A ATF5 HILPDA H2AX TRIM24 CHRDL1 KIF2C PDLIM1 ART3 RPL35A E2F8 VEGFA MCM4 CXCR4 TNC UCHL1 ADAP2 AURKB PRKCD FRAT2 RASGRP4 ARG1 ADGRG3 GEM TNNC1 FTH1 CFD RHAG TNNI1 LHX6 RGS13 ZWINT IL6R GPR171 TACC3 SEMA3C APLN RERG SERPINB2 PSAP CPE NRGN HOXB7 MT-ND3 CKS2 CD68 CHST2 MS4A7 ESAM RNASET2 CD37 NEU4 MYL1 IRF1 CEACAM6 FST AGTR2 CNRIP1 UBAC1 MYOC IL17B PDCL3 FGR CD7 NEK2 HCK CD1C ELN RPS18 LGMN FGF7 MINPP1 MEOX2 ANXA1 SERPINB8 TNFSF13B CD19 TBCEL CCDC3 TWIST2 PLP1 ASPN FECH SNAI1 CSTA MLYCD RNF224 BTLA ARHGDIB TNFSF14 SCARA5 PSTPIP2 THBS2 RHOB CD86 RNASE3 LYVE1 CLIC2 UNC5B GNG11 EPB42 TMEM170B ECSCR DEFB1 ANGPTL2 GCNT1 EMC10 COL12A1 IGSF6 UBE2T IL2RB SLC16A6 IL1RN KCNA5 FCMR HMGB3 KIF14 HLA-E TNNT2 AGR2 FHAD1 RIPOR3 CSF2RA CALD1 CCL2 CCK GNAI2 PIF1 DUSP23 SCUBE2 ALOX5AP RPL3 CD3D OIT3 MYL4 HLA-DQB2 SLC41A1 IFNG JAM2 HLA-B CD24 RGS18 RACGAP1 AVPR1A MX2 TXN ADAMTS16 FCGR2A IER3 MEOX1 GPRC5B ANGPTL1 SLC2A5 CST7 CDH5 ICAM1 TNFRSF19 COXFA4L2 CXCL14 NEDD9 ADGRF5 HBA2 DRAM2 FCER1G KIT KYNU MYO10 FLT4 CXCL12 PYGL SEMA3G JCAD CALCRL CDC20 UROS PGLYRP1 PI16 PRDX2 LILRB1 AREG EPSTI1 ASGR1 BST2 CD248 JAML IFI6 C16orf54 MGAM GJA4 PODXL CD247 CKAP2 EPAS1 C10orf105 ROBO4 MFSD2B EVI2A ADGRG2 MXD1 TLR4 HLA-DMA GPR65 FOXS1 TMEM140 NCOR2 NUP214 KLF2 SH3BGRL3 CTSD MGLL MS4A2 OSBPL8 SERPINE1 ADA APOBEC2 PTGDS TUBA1C ANGPTL5 ABRACL THY1 SIGLEC7 RPL39 MYOCD TNNC2 TUBA1B CLIC4 CARD16 GNLY THEMIS CDKN1A KDR HLA-DOA PROK2 MFSD1 CHST15 RFESD LY96 CPA3 MKX IL1R2 PYCR3 CAV1 PLVAP TYROBP SH2D3C TPSD1 LRRC32 RAB20 SFRP2 CDKN3 AFAP1L1 IRF5 SMOC2 MSR1 RPS14 PTX3 MMRN2 GIMAP7 FTL IGFBP6 HSPE1 LGALS1 ISLR H3C8 CLDN5 HBA1 TPX2 LGALS2 CTSC SOD2 SCARF1 BATF3 C3 LIF MT-CO1 FCGR2B IRF8 PRND UTS2 CLEC5A NR5A2 ADGRL4 HPGDS IGFBP3 DNAJA4 LST1 FMN1 OGN CD1D RGS1 CCL4 RANBP1 GATM RPL11 HCAR3 MT-CO3 RHOH TUBB6 EEF1A1 SAMHD1 LGALS12 CA2 BCL11A SERPINB1 FPR1 SACK1D DUSP6 GCSAML TCL1A TTN TYMP C1QC FEN1 CD4 EFHD1 GYPA FGF18 PARP1 CXCL2 CD300A STK10 COL14A1 TUBG1 SLC4A1 RPS8 PDGFRB H2AZ2 XCL1 PIK3C2B GLRX PLAG1 MATK MAT2A ELANE IRF7 BIRC3 RGS5 SOCS3 RPS13 RNF144B JAKMIP3 FCGR1A TNFAIP6 LRATD2 KIF11 CAV2 S100A9 LGR4 MCM8 PIM1 CAV3 AP1S3 MGST1 OLFM4 SLC71A2 LYST ITGBL1 CMA1 TMSB4X RPL13 SNN CD300E CTSZ GBP4 LTB CKM AHSP CSF1R PSMB9 SPINK2 RPS2 CD209 VPREB3 MRC1 CSF2 CSTB CD9 LYZ HCST PTGS2 KLF6 PYHIN1 CCDC170 CA3 ADAM8 CHAD VWA5A PECAM1 SLC2A1 RAMP1 HSPA1A PRDM1 RPS16 UAP1L1 RUBCNL CCDC18 HEMGN DLL4 COL1A2 S100A11 ARAP3 SIRT2 LTB4R SGK1 ADIRF APLNR NR4A1 CYP1B1 EPX SIRPG SLC48A1 LAMA4 TGFBI GJA1 ZFP36 FRAS1 COL16A1 RPL7 MS4A4A CLEC2B MFAP4 PTAFR SPON2 LUM INHBA SERPINI1 TOP2A RPL31 RPS24 LAIR1 OSBPL3 IFI27 MYMK NPL SFRP4 COL3A1 AZU1 KIFC1 TKT EDNRB AGTR1 ETS2 F8 NEURL1B TAGAP GADD45B SLAMF7 ICAM2 ZNF503 TSPAN13 CD8B SYNGR2 MYBPH PDGFRA VMP1 SNCA IL10RA PRKCH IRAK2 SELENBP1 WDR37 CTSW COXFA4L3 HSPA6 ERBB3 NFE2 IDO1 TIGIT LMNB1 IER5 PGF CD163L1 IL32 VNN2 MNDA CCDC88C MAFB PYCARD EFEMP1 TMEM86A TPM1 RPL10 HCAR2 SLC38A5 BAG3 HBE1 SORL1 TGFB3 MT1G ERO1A RPL23 RPS12 RIPOR2 FAM43A NTS SERPINA1 LPL GZMK LILRA5 PRSS35 TSPAN10 C12orf75 TLR2 KIF20A SLC2A3 CD52 TREM2 RHCE ATP10A ACTB EPOR ZC3H12A HLA-DRB5 PHF19 PCLAF UNG CST3 TBC1D12 CCNF NCF2 CD163 PIMREG BCL2A1 BLCAP LAT2 CRISP3 NPY FOSB C1QB DMXL2 SELPLG RPS15 PCOLCE BUB1 NID2 ARHGAP31 GCLM MT2A IFIT3 FCGR3B ITGA2B MXD3 EGFL7 VAMP8 TNFRSF4 CEBPB CASP1 MROH8 ARPC1B HOPX LIPA CCND3 RPL24 SNX20 SLC15A3 PFKFB3 SEMA3F ANGPTL4 ANKH TESC BATF FBLN1 KEL ITGA6 VGLL2 CCL3 TMEM176B ACKR1 FOSL2 RRM2 RNASE1 ANPEP FLNB CRABP1 ARL6IP1 MYLK EFNA1 TACSTD2 FHL5 IGFBP4 ERG SELL LTF TTL CFHR1 DOK2 FFAR2 RPL32 TNNI2 CTHRC1 ENPP3 DCN HGF PLTP ELK3 PDGFD CREG1 CIP2A HHEX MYOF RPS17 APBB3 GMFG CD69 CCN1 GBP5 FABP4 CCR2 PROCR CD72 ACHE ACKR3 SLC25A37 HLA-DQA1 RPL9 BIN2 CEACAM1 ITGAL ABI3BP OTULINL COTL1 PPM1J STC1 NCF4 CYBA PLXND1 TFRC HEY2 KRT40 BNIP3 TPPP3 DRC11 DAPP1 HSPA8 RBP4 CETP IGFBP5 AURKA SAMSN1 ATP1A2 COL4A1 KCNAB1 SORBS2 H2BC3 DPYSL3 CYYR1 ACTA1 TRAF3IP3 NRIP2 MYCT1 TCF7 RPS11 ICMT APOLD1 STXBP2 CTSH FOXM1 CCN2 CKB RAP2B SRGN CD79A RPL21 HSPA1B MAP3K1 GPX1 SDCBP RILPL2 NCAPD2 FSTL1 RAMP2 CTSG KCNJ8 FBXO5 KITLG ATF3 RPL37 C3AR1 ISYNA1 RPL15 PLAT S100A4 CXCL8 TNNT3 CFI DCX PADI4 PLBD1 CCL8 HSPH1 HMGA1 RPL26 MYC KLRC1 SPINT2 COL5A2 ACTA2 FITM1 ITGB2 RETN MAN1A1 TRPC6 MS4A6A HBG2 HJV SRL LY86 MGP H2AZ1 SPC25 CLDN1 NFKBIZ DNAJB1 TMSB15A RPS27 PRC1 APOD AGRN RRP12 CCL20 C1QBP PDE6G IDH1 TSPAN7 MT-ND2 SQSTM1 PLAUR FOLR3 NAMPT HBB PER3 MMP28 NDRG1 MCM2 F10 HBG1 HJURP NDC80 DLGAP5 OAS3 GLUL ABCB10 HLA-DMB ID1 MXRA5 HLA-DQA2 INSR MT1X TNFSF10 KLHL4 PLAC8 CD36 PLA2G2A CPVL PTCH2 CLEC4A PRTN3 SLC18A2 CDC45 C1orf54 AIF1 MARCO ASAH1 SMIM1 ENG HLA-DQB1 CDK1 NR4A2 HIC1 BTNL9 RBP7 MYOG NECTIN1 COL8A2 S100A8 PLN GRAP2 GCG METRNL HBQ1 CCL3L3 UROD PLK2 OLR1 GJA5 EXOC3L1 OAS2 XCL2 RPL27 TMEM106A TAGLN FAM177B AMMECR1 NELL1 TNFRSF12A CD200R1 C1R GCSAM A2M RGL4 ANGPTL7 PTN CDH6 PHACTR3 RHBDF2 ACTG2 CD34 S100P SULT1E1 GASK1B PTPRB GINS2 FOLR2 ENTPD2 CDC6 CLEC4G MS4A3 RHEX CEBPE EMP1 RGCC POU2F2 NEXN ALAS2 ADAMTS1 AEBP1 PLK1 HLA-C S100A10 GIMAP6 MMRN1 RERGL CRABP2 GCA GYPC APOBEC3G CPOX TIMP3 SOX18 NGFR CXCL16 PTPRC CNN1 VSIG4 IFI30 RPS23 LILRA2 FBN1 SLCO2B1 ENGASE TUBB ID2 PAMR1 RNASE2 VASN NFATC1 NQO1 CD83 BIRC5 TRAF1 MT-ATP6 KATNAL1 MPO SCRG1 CAPG SH2D1B HSP90AA1 COL11A2 HLA-DPA1 LAPTM5 ALPL IGLL1 CMPK2 ARL9 APOC1 ACSL1 RPS25 CACNG1 FNIP2 CTSL APOBEC3A TRIB1 RUNX1 PLAC9 BLVRB MYL2 ATAD2 TNFRSF1B IL3RA IL2RG LPAR6 AGT ID3 C5AR1 HSPG2 TK1 FBLN2 PTTG1 CLEC4E NAA38 RAB7B CCL4L2 HS6ST1 SLC11A1 TCF15 PCDH12 STX3 PLEK TNMD NUF2 PDE3B ARL4C HMOX1 STING1 RPL27A RPLP1 UHRF1 CYP2J2 HCLS1 CCL5 HBEGF S100A12 KLF1 MUC12 IFI16 LPAR5 GUCY1A1 SVOPL VSTM1 STEAP4 LSP1 JAG2 P2RY14 GPR137C BHLHE40 KERA RPL34 IL33R CCR1 DHRS9 NUSAP1 TSPAN2 NPNT CYBB CASQ2 AVPI1 RPS3A F12 MOB3B HLA-DRB1 TENT5C CTSS CRTAM NR4A3 LRG1 GZMA CTLA4 TLR10 CADM1 FMOD NCK2 ASGR2 RGS2 MAF ADM GIMAP8 ECRG4 B2M SLIT3 XK COL5A1 PRSS57 CPAMD8 IL10 KRT18 SDS NOTCH4 BID JAK2 SATB1 MKI67 DLK1 PILRA CD27 LCK LILRB3 HIP1 TIE1 RPL10A PCNA SMAD6 GPR183 DMTN SLC16A3 DIPK1B IL4I1 MZB1 MYL9 SPP1 RETREG1 DDIT4 CD40 THBS1 TMC8 CD300LB TSPAN8 SPN RPL5 HLA-DPB1 GPNMB MYOZ2 CCDC80 USP36 RGS16 CAMP INPP5D MYL11 PEAR1 EFNB2 MMP19 DEPP1 ARMH1 NGF H1-2 CEBPA TMSB10 PTPRE RPL23A KLRB1 LMNB2 ADGRE2 DEPDC1 CIITA MSRB2 PRSS21 ST6GAL1 RPL35 COL11A1 FN1 NCKAP1L PTPRM SLC25A22 MS4A1 ASF1B CD74 NFKBIA BMP5 CHRND RAC2 HBZ ISG20 MFAP5 ITGAX NPPC UBE2C PTPRR FNDC4 TNFAIP8 XCR1 COL2A1 MT-CO2 UCP2 MCEMP1 VCAM1 DPT MYH3 HMGB1 PENK COL6A3 BPGM MX1 MT-CYB CD96 CLC IL7R CX3CL1 VWF C1S ROR2 GPC6 PAX5 OSM NME1 GPAT3 CMTM8 GAPDH TM4SF1 MYOM2 IFITM1 CD53 AQP1 HHIP FNDC1 FNDC5 SLC16A7 PLD4 RPL30 CLIC3 SMC4 MGAT4A RPL37A ZC3H4 CLEC10A CILP MT-ND4 LGALS9 CORO1A FAM167B MMP9 GDF15 COL4A2 RPL18A SSUH2 KPNA2 MYBL1 TPSAB1 STMN1 EDNRA APOBEC3B ORAI2 LRRC25 CFP RPL36 MYH11 TYMS IGSF10 GPR84 CYP26B1 C7 FERMT3 KNL1 HEY1 HAPLN3 SELENOP GMPR RPS29 HMGB2 IL12RB2 TPP1 COL6A6 RPS19 HPS6 FABP5 CLEC2D S100B LOX HPGD

Column: CTM2-13-e1310-s003.xlsx-Intestine-gene
Caption: Supporting Information  Click here for additional data file
Genes (1299): ASF1B ELAVL4 SLIT2 DENND6B SNX20 DNER IGFBP7 CD72 CENPL CD86 RAB30 MT1F PMAIP1 DAPP1 NCAM1 CCDC80 GALE BCL10 NGFR TMEFF2 ZKSCAN2 DPP4 PLAUR UBB PKMYT1 FLNA PSMC3IP EVI2A SCN9A IGFBP2 HSPB1 TEDC1 CTSE RCAN3 TNFRSF12A BDKRB1 DEGS2 IL17A AMOTL1 CCL20 CGRRF1 ANXA11 PIRT MSLN CPNE4 ADAMTS9 CD83 GGTA1 TEAD2 RAB33B PDGFRA GPR42 RPL32 GIMAP7 CHORDC1 CD247 EPHA2 RCSD1 MT-CO2 RPL23 SCG5 GPR161 CRYAB POSTN CHSY1 TMSB10 RPS18 CD79B MT1X CDKN3 CD34 PYY RPL13 RAD51AP1 OLFM3 CEACAM6 DUSP5 SPAG5 RCAN1 MROH8 SLPI UBE2C C1orf162 IDO1 CSTA GDA DMTF1 DEFA5 RAB29 HCN3 ACACA TIFAB ADAMTS14 TONSL FAM167B PRSS23 CCL3 RPS19 CPE PTPRD TNFAIP3 NFKBIA PLAC9 PRSS22 S100A12 PTGER4 HCAR3 IL17B RNASE6 HBM TUBA1B COXFA4L2 SPINK4 COX4I2 LAD1 ANO6 NBEA SEMA6D SULF1 CXCL3 C1QTNF3 TNFSF10 ACTG2 TRIB1 RPS15 CHGB ISG15 LIMS2 BATF HBEGF ENPP2 RGN OLFM4 BCHE GUCA2A PGF COL6A3 RPS27 TPSB2 NEU1 FBP1 GCHFR MMP9 CARTPT CRYZ RPLP1 C1QTNF7 IGFBP3 DSEL CD163 LTBP1 SELENOP AADAC LHFPL6 RAB25 LGALS3 CALHM6 TMSB4X CDK1 MGST1 EMP1 CD33 RGS21 GBP1 IFI27 SYT11 CLCA1 CLEC2D BTNL9 HLA-DRA KIF3A ALPI IL1B IL22 CADM1 SULT2A1 MAP3K7CL CTSC CLDN3 CXCL14 FBXO21 CFP TPT1 SPARC SCGN ENG RPS29 ERO1B GAP43 CBLN2 ACTA2 CD52 SCT PXDN SLC7A7 RPL13A SPINK2 ARL14 FLRT2 RPL31 MCOLN1 GATA2 TMEM88 CNN3 SLC45A3 KDELR3 MCTP1 KIAA0586 EPB41L4B HCK TSPAN11 IL11RA FMO1 CTHRC1 CRYBA2 TUBA1C TIMP3 DYNLL2 APLP1 SH2D1A BEST4 WARS1 SBF1 NRXN1 NCAM2 CCNA1 SYP AP1M2 ARHGDIB HBA2 RPL15 MEF2C IGFBP5 FRZB IFIT2 KHK TVP23A TPM1 JAG1 TBC1D4 GPX2 NPTXR CXCL2 HAAO GC PLAT RPS27A CYBB AHSP FFAR2 S1PR3 TICAM1 TMT1B RBP7 TPM2 H3-3B SI MKI67 FABP5 ASCL1 SECTM1 TMEM91 CCR1 CENPM ROM1 CLEC4A FMNL3 CCL4L2 ALDOB MAPK8IP2 CAVIN1 RPL21 SLC30A4 BMP4 SOX17 CD40LG FZD1 TMEM190 ZSWIM6 FADS1 RNASET2 AIF1 LAMB3 CEACAM5 TM4SF20 ADAMTS12 ABCB10 CXCL11 C1QA PRSS21 SPARCL1 CD209 CDCA7 MT-ND4 SERPINF1 PPP1R14D P2RX1 GYPA HOXB3 MUC22 PROX1 THUMPD1 ZNF33B MMRN1 GNG11 G0S2 DUSP21 LGR5 GJA1 SLC7A6OS LYRM1 ACSL5 SAMD9L GPR84 MAP1B LTA ZNF34 CNR1 CCL5 HEY1 HTRA3 S100A14 CSRP2 SELE STX1A CA4 ASB2 HSPA6 UCK1 FZR1 HMOX1 MUC2 PECAM1 IFNG APOC3 ANXA13 PLAU ROBO4 MYL6 PAX5 MME MMP12 CCNB2 APOBEC3G GNG3 TRIP13 ADM POLE TSPAN12 AGR2 LYVE1 IFT25 CLDN5 ERG TM4SF5 LCN15 DUSP4 COL1A2 REG1A TUBB3 GNLY TMEM100 VPREB3 EREG GNAO1 SLC37A4 DHX33 CTSS KLF6 EDN3 COQ10B EFNB1 SAMSN1 IL2RB MYO1F AOC1 AFP PRSS12 HSPA1B MCAM TEFM TSPAN1 RUNX1T1 NT5DC2 FBXL16 MARK2 SPANXN3 GDF15 SLC13A2 OVOL1 RGS16 PPP1R15A NPY TTI2 SLC7A8 CHDH LAMC2 NPL MELTF KIF23 AMPD3 BCL11B ISX REN UBE2H ACE MPO RACGAP1 FDCSP RASD1 C1QC CD3D SLC10A3 P2RY13 CDH5 HLA-DPB1 FABP1 ASPN CAMK1D MT-CYB SACK1D MT-ND2 TDP2 PLEKHA6 GPR82 RPL7 LILRB2 KAT8 CSF2RA TROAP SPIB MUC13 PLEK ZNF503 DIPK2B MT1H C1QB IGF2R CTSW FBXW4 SYNJ1 SPP1 FUCA1 FCMR CCL4 S100B CMTM8 SLC28A2 STUM CD63 CD1C CDH2 VWF PLVAP MAPRE3 CPA3 SCN3B RPS23 DCN SCG3 PLN NNMT CXCL13 LBH IL10RA MS4A6A EID1 TYMS KNSTRN TSPAN13 CADPS CMBL CXCL8 CCL24 NTF3 SLC12A2 POLR1F CLEC2B RGS1 BST1 RNF220 TEK OSM UCHL1 BAALC BAG2 MFAP5 FOXA3 EEF1A1 ATP6V1G2 LGI4 CTSB MIS18A LAMP3 KIFC1 NTNG1 ITM2A FOS CRMP1 S100G TMEM255B SSTR2 FNDC3A MS4A1 ABHD6 NKG7 TBX3 MNDA ATP1A2 NHLRC3 ELF3 SMO SRPX2 ITLN1 TMEM59L EDN1 BOC LTB CDCA3 SMAP1 BYSL CUBN KIF5C ZCCHC12 LIPA UTP3 HSPB6 PI4K2A DOCK11 APOA1 CD24 SNAP25 GCLC TK1 NFIA DNASE1L3 PTPN2 IGFBP4 SH2D2A SLC13A1 PRSS35 FBXL12 ARPC1B MFAP4 GZMA RPLP0 ALOX5 TNFSF15 CCNB1 A1CF GAL IL2 CEP57L1 PIK3AP1 CD40 SLC2A2 KHDRBS1 UGT2B7 TAC1 BICD2 PCGF6 IPO9 NT5E CYYR1 MOXD1 PKIA PYGO1 SPRTN LY96 CCNG2 PTGR1 TMEM71 MEX3B ITGAX HSPB8 TDRP NOTCH4 PDS5B HTR3A RNF130 FGA SIPA1L2 FOXP2 PLK1 TARS3 GSTA1 DNAJC12 HLA-DMA LAT2 COL4A2 GSTA2 YPEL2 F13A1 OLFM1 RUFY3 GCNT3 TMEM106A INS CSF1R ZNF33A NKX2-3 TM4SF4 SLC15A1 KIF5A GPX3 CLEC10A SPINK1 HBB KCNN3 CXCL10 DUSP22 DEGS1 PPT1 SCAMP5 RPS3 LYPD3 TMEM37 GALNT8 INSIG1 TUBA1A MT1E LCK GPNMB CCND3 ALCAM AKT3 PRR14 PGM5 SRGN FKBP4 RNASE11 ALDOC TMSB15A LTBP2 SIGLEC12 CYP2W1 UCP2 MYH11 KCNMB2 CD48 MYLK NPAS3 RNPEP SIK2 IER3 ZFYVE27 RPL34 HACD1 PGAP4 F2RL1 FLT1 MYO9A SLC2A3 KPNA2 ADH1B REG3G NCR3 DPYSL3 SULT1E1 CCL23 SLC5A9 FRMD4A ELN REEP1 CTLA4 APOD HBG2 KATNB1 BAG3 ARHGEF26 HEY2 VCAN LAMA4 ANGEL1 FNDC1 CD79A TMEM130 VTN DGKH TRIB2 PTPRE TFF1 CLDN4 SMTN TSPAN2 CENPU TMEM253 NDRG4 ITGB7 APOA4 KCNA5 KDR HID1 NRP1 GPR137C MT-ATP6 TPD52L1 PCNA RNASE1 RAMP2 CREB3L3 CNN1 SULT1A1 CLEC11A SLAMF7 CALCRL SMC4 SKIL DMTN ETV1 PTTG1 GUCY1A2 GPR146 SHISA3 TNKS2 GALNT6 TSPO2 PI15 NCOR2 CTSG CD160 MRGPRF HES1 ICOS HEPACAM2 GLA BCL2A1 TUBB CPA2 BASP1 TUBB1 PFN1 SECISBP2 PLCE1 CST3 MTTP HHIP FHL1 TMEM181 CYP2B6 SERF2 FBXO2 CRYL1 ZNF443 RPL27A FOXM1 RPS3A NSG1 HSPA12B FBLN2 RPS6 UPK3A SOD2 ZFAND2A IRF8 S100A9 SLC6A20 CCL25 RHEX GPM6B TTR SLC44A1 MT2A CD93 HP RAB3B VSTM4 CCL22 IL7R AIM2 SDCBP2 CCK CD96 MAP4K2 MAP3K14 PLEC TBC1D16 LCP1 STC1 SPOCK3 SNX2 KRT20 ERP27 CKAP2 MARCKSL1 PCDHB6 MCM4 NBL1 TMPRSS2 TPSAB1 ALOX5AP LCT PIP4P2 DPT CD36 ADAMDEC1 PLA2G7 AKR1B10 PLB1 COL4A6 XAF1 DDX60L SYN1 ADM2 KRABD5 EFEMP1 NFIB ADAMTS5 AGR3 HMGCS2 NR4A3 SLC46A3 LNX2 CCN1 SYNPO2 NOTCH3 TMEM200A XCL2 CKB LUM CCR7 MTPAP SGO1 CLDN2 MAOA TSPO CD9 MYCT1 LGMN GEM PCSK1N TRMT10A MAFF WARS2 MIA TIGIT AXL MT1G CCRL2 TIE1 FCER1G ANXA1 RHOH PCLAF SLAMF1 ENPP3 MT-ND1 GMIP TFPI2 PTPN7 NR0B2 ARHGEF39 RHOJ COLEC12 DMBT1 RERGL OTOP2 MAP2K3 PGM2 H2AC20 TSPAN8 ADGRF5 RIMS3 FCGBP GMFG CRABP1 THEMIS2 ZNF331 SAMHD1 SLC43A3 KIF20A PIM2 FGB STMN2 CHGA RBP2 DLL1 CXXC4 KITLG SELL CXCL1 HPGDS ADAMTS1 APOB MGP PARN CD74 FEN1 NREP ABCG8 EPS8L1 COL24A1 VIP LIMD2 HMGN5 MT-CO1 SAMD3 ENDOD1 IL23A NNAT CCL19 FABP4 ALDH1A1 PPP4R3B TPP1 THBD PGM2L1 C14orf132 CA7 CD69 SLCO4C1 RELN SPOCK2 TFF3 H2BC9 PAX6 LILRA5 ZNF333 FOLH1 AFAP1L1 RETN CCL14 H2AZ1 RAB42 TAGLN RAC2 CFTR MSR1 PTGS2 MYCL CDC20 SYNM TCIM WDFY4 HNF1A WNT2B CTSD TFRC FHIT KLRG1 STMN1 ESAM SLC16A2 TM4SF1 FXYD6 CREM DDHD2 CPVL PPM1L HLA-DPA1 LYZ CD163L1 AURKB PLD4 CRIM1 VIM NRP2 EPAS1 CXCL12 COL14A1 HMGB2 PNMA1 PSRC1 ICAM4 RAB3C H2BC11 BIRC3 EGFL7 SST IL22RA2 FABP2 ENPEP RCAN2 ZC3H12A KLRB1 HRC HBA1 TYROBP GPC3 QTRT1 CCL21 CXCR4 RPL10 VEGFC S100A8 PTAFR CCNA2 NCOA7 ACE2 NKRF CCN2 STXBP1 PLLP RSAD2 EVI2B IL6 LRG1 SHISA4 RET MAPT REG4 SNCAIP SNX22 BCAN TPX2 CCL3L3 CLEC14A ITLN2 CENPH CENPF TNFAIP6 L1CAM SH3TC1 THY1 CD180 EGR1 MAL2 HLA-DRB1 MUC21 HMBOX1 C3 SCHIP1 RND1 FABP3 ADGRL4 HLA-DQA1 PLEKHG6 LAIR2 ATP7B CFL1 LPAR6 KCNJ8 RASSF5 HIGD1B B2M RGMB MT1A CHI3L2 DUSP2 MXRA5 RPL35 SLC6A19 ATF3 TNC KCNJ13 TDO2 COL4A1 KLF11 CALB2 SCG2 CDKL5 DDIT3 COXFA4L3 HLA-DQA2 GADD45B DDX21 PCOLCE TRAT1 CDCA2 RNASE2 GCSAM RHAG STRBP STX11 CDH13 CALCB RND3 COL12A1 LBX2 PTN PIP4K2A RNF175 PIK3R1 CST7 CALD1 ARL6IP1 NCF4 FPR1 LAMA3 KCNAB1 MS4A4A NRCAM PRPF40A FAM110A RGS5 AOC3 TMIGD1 KRT18 SGCD ULBP2 SNCG TTC39B FSTL1 ADAM12 ABCC8 CCL11 PROM1 NEUROD1 ATP8B2 MYL9 LAMP5 CDK14 MYO7A EBI3 CYP4F12 KRT19 GCG PLAC8 DOP1B HLA-DRB5 OGN EDNRA SNTB1 BGN PLP1 SPSB1 NSG2 KLRD1 PRSS2 SOX7 KDM6B AREG TCF4 MAD2L1 DES GSTZ1 HOXB5 RPL30 CXCL9 C11orf96 CAV1 RNASE12 RGS2 PANK4 SCN7A ENC1 SAT1 C3AR1 RGS11 IGFBP6 IL22RA1 MUC3A PPP1R3C DKK1 GUCA2B CD7 FEZ1 ADAM28 DEPP1 PTGDS ADIRF CD27 CLEC7A MSH3 CRIP2 STMN4 RBP4 KLF4 SMIM24 CTSA UBE2T KDF1 OSR1 IGSF6 CLEC9A TSPAN7 BUB1B TCL1A HS3ST1 HOXB7 MRE11 FABP6 ZNF273 CKS2 SRPX PDGFRL TUBB2B DKK3 PIWIL2 NLGN4X RPL3 KRTCAP3 APOA2 C7 LSP1 KCTD12 CYP26B1 PRKCB MT-CO3 DEFA6 FGF13 TBC1D13 UHRF1 PPP2R5B RPS14 PRND RTN1 PCK1 CD4 RGCC FCGR3A TNNI2 COTL1 AKR1C3 GJC1 SH3PXD2B GPR34 SOX10 IL4I1 DEPDC1 PHLDA2 C1orf54 NUSAP1 CLDN23 INA LAPTM5 GRAP2 XCL1 IL32 PTX3 PCOLCE2 CD53 BLM FTL RARRES1 IL33 PTPRZ1 CCHCR1 JAML LRP1 TOP2A ECSCR EDIL3 MLN LIX1 CDHR2 ITGB2 VSIG4 A2M CD14 SPON1 PPIL1 RASSF6 HSPD1 CDC23 BIRC5 GZMB MAP2 S100A4 ZNF260 ACKR1 CAVIN2 SOSTDC1 GJD3 PLA2G2A FTH1 LITAF BEX1 MLLT11 IDS VAMP5 COL1A1 NRK FOLR2 GEMIN8 GPR183 IFI6 COL3A1 IL21 PTMA MAB21L1 MADCAM1 APOBEC3A TRIM16 EFNA1 NID1 RRM2 HSPG2 BTG2 GRAMD1A TGFBI HLA-DQB1 EGFL6 LST1 NDC80 NUDT10 CCL2 IL1RN CH25H ZNF621 COG8 CYP3A4 CTSV DPP6 RAD51 BATF3 BEX5 LPGAT1 MT-ND3
